Paper: PMC10948896
Source: Rummagene, which extracts columns of genes from supplementary tables. Genes are given as human symbols even where the study used another organism, and not in the table's order.

Column: 41467_2024_46696_MOESM6_ESM.xlsx-3h_SCDi-Unnamed_0
Genes (1941): AAK1, AAR2, AARD, ABCC1, ABCC5, ABHD15, ABHD6, ABHD8, ABLIM3, ACER2, ACER3, ACO2, ACP1, ACP6, ACSL3, ACTN4, ACVR2A, ADAM9, ADAMTS1, ADAMTS15, ADAMTS17, ADAMTS6, ADCY6, ADGRE2, ADGRG6, ADIPOR1, ADM, ADM5, ADRB2, AFF4, AFG3L2, AGFG1, AGO3, AHCYL1, AHR, AJUBA, AKAP13, AKAP8, AKIRIN1, AKNA, ALCAM, ALDH1B1, ALG2, ALKBH5, ALS2CL, AMBRA1, AMD1, AMH, AMIGO2, AMOTL2, AMZ2, ANAPC11, ANGEL2, ANKFY1, ANKRD11, ANKRD13C, ANKRD50, ANKRD52, ANKRD54, ANKS1B, ANXA7, AOC2, AOX1, AP1G1, AP1G2, AP1S3, AP3M2, AP3S2, AP5M1, APAF1, APC, APEX1, APPBP2, APPL1, APPL2, ARAF, ARAP2, ARF6, ARHGAP18, ARHGAP29, ARHGAP30, ARHGAP31, ARHGAP39, ARHGAP5, ARHGEF10L, ARHGEF11, ARHGEF26, ARHGEF28, ARHGEF7, ARID1A, ARID2, ARK2N, ARL13B, ARL15, ARL4C, ARL4D, ARL5B, ARMC5, ARMC7, ARMC9, ARMH3, ARPC3, ARRDC3, ARRDC4, ARSJ, ARSK, ARV1, ASAP3, ASH1L, ASNSD1, ASPHD2, ASS1, ASXL2, ATAD2, ATAD5, ATF2, ATF5, ATF7, ATF7IP, ATG12, ATG5, ATOH8, ATP1A1, ATP1B1, ATP5F1D, ATP5MC2, ATP6V0A1, ATP6V0A2, ATP6V1C1, ATP6V1H, ATRAID, ATXN1L, ATXN7, ATXN7L3, AVEN, AVL9, AVPI1, AXIN1, B3GNT4, B3GNT5, B4GALT6, BACH2, BAG6, BAHD1, BAMBI, BASP1, BAZ1B, BBS12, BCAR3, BCDIN3D, BCL10, BCL2L1, BCL2L11, BCL2L2, BCL3, BCL9, BCL9L, BCLAF3, BCORL1, BDNF, BHLHE40, BICC1, BIRC2, BLCAP, BLNK, BLVRA, BLVRB, BMP2, BMPR1A, BMS1, BNC1, BNIP2, BNIPL, BORCS7, BPNT1, BPTF, BRD2, BRD3, BRI3, BRICD5, BRPF3, BTAF1, BTBD19, BTBD7, BTG1, BTRC, BZW1, C19orf25, C1GALT1, C1orf116, C1orf216, C2CD2L, C2CD5, C3orf62, C6orf141, C6orf89, C9orf40, CACHD1, CACNB1, CACUL1, CALD1, CAMK2D, CAMK2G, CAMKK2, CAMSAP2, CAND1, CAPN10, CAPRIN2, CARD6, CARHSP1, CASP3, CASP4, CASP8, CASP8AP2, CASTOR2, CATSPERE, CAV1, CAV2, CAVIN1, CBL, CBLC, CBX4, CBX6, CCAR1, CCBE1, CCDC102A, CCDC117, CCDC120, CCDC127, CCDC138, CCDC18, CCDC186, CCDC22, CCDC51, CCDC61, CCDC77, CCDC90B, CCDC97, CCDC9B, CCL20, CCN1, CCN2, CCNB1IP1, CCNF, CCNH, CCNJL, CCT8, CD2BP2, CD55, CD63, CDC14A, CDC23, CDC40, CDC42BPG, CDC5L, CDCP1, CDK13, CDK18, CDK8, CDKN1A, CDKN2AIP, CDYL2, CEMIP2, CENPL, CENPN, CEP164, CEP350, CEP78, CEP97, CFAP157, CFDP1, CHAMP1, CHCHD10, CHD4, CHD8, CHD9, CHKA, CHMP1B, CHMP5, CHMP7, CHORDC1, CHP1, CHST10, CHST2, CIC, CKAP2, CKMT1B, CKS2, CLASP2, CLCN5, CLDN1, CLEC16A, CLINT1, CLK1, CLMN, CLN8, CLOCK, CLTA, CMTM4, CNBP, CNNM4, CNOT10, CNOT6L, CNOT8, CNST, COG3, COG5, COG8, COMMD1, COMMD6, COPA, COPS3, COPS7A, COPS8, CORO1B, CORO1C, COX19, COX4I1, COX5A, COX5B, COX6A1, COX6B1, COX7A2L, COX7C, CPAMD8, CPEB2, CPLANE2, CPNE1, CPNE8, CPOX, CPSF6, CREB5, CREBBP, CRIM1, CRK, CRTAP, CRYBG1, CSDE1, CSF3, CSNK1G1, CSNK1G3, CSRNP1, CSRP1, CSTF1, CSTF2, CSTF3, CSTPP1, CTDNEP1, CTDSP2, CTDSPL2, CTIF, CTNNAL1, CUEDC2, CUL1, CUL3, CWC22, CXADR, CXXC5, CYB561D1, CYP1A1, CYP1B1, CYP2U1, CYTH2, DAAM1, DALRD3, DAPK2, DBR1, DCBLD1, DCBLD2, DCLRE1C, DCP1A, DCTN1, DCUN1D1, DCUN1D4, DDA1, DDHD1, DDI2, DDIT4, DDTL, DDX28, DDX3X, DDX41, DDX52, DDX59, DDX6, DECR1, DEDD2, DENND3, DENND6A, DERA, DGCR8, DGKA, DGKD, DHFR, DHRS7, DHTKD1, DHX34, DICER1, DIDO1, DIS3, DISP1, DKK1, DLC1, DMPK, DMTF1, DMWD, DNAAF9, DNAJA1, DNAJB1, DNAJB14, DNAJB5, DNAJC14, DNAJC24, DNAJC3, DNAJC30, DNAL4, DNER, DNMBP, DNMT3A, DOK3, DOK4, DOP1B, DPF2, DPP7, DPP8, DR1, DSC3, DSCC1, DSG2, DST, DSTYK, DTD2, DUS3L, DUSP1, DUSP10, DUSP2, DUSP4, DUSP5, DYNC1LI2, DYNLL2, DYRK4, E2F3, E2F7, ECD, EDC3, EDEM1, EDEM3, EDN1, EDRF1, EEF1A1, EEF1B2, EEF2, EEIG1, EFEMP1, EFNA3, EFNA4, EFNA5, EFNB1, EFNB2, EFR3A, EGR1, EGR2, EHBP1, EIF1B, EIF2A, EIF2B3, EIF2S3, EIF3F, EIF3H, EIF3I, EIF3K, EIF4A2, EIF4B, EIF4EBP2, EIF4G2, EIF4H, ELAVL2, ELF1, ELF2, ELK4, ELL2, EMC4, EMD, EML2, EML4, EMSY, ENOPH1, ENTPD1, ENTPD5, ENTPD6, EPAS1, EPB41L4A, EPB41L4B, EPC1, EPC2, EPHA1, EPHA4, EPHB3, EPOP, ERBB3, ERGIC1, ERI1, ERMP1, ETNK1, ETS1, ETS2, ETV3, ETV5, EVC2, EVI5, EXOC4, EXOC6, EXOG, EXOSC7, EXPH5, EXT1, EYA3, EZH2, F2R, F3, FAAP20, FAF1, FAF2, FAM107B, FAM111A, FAM117B, FAM120C, FAM135A, FAM13B, FAM168A, FAM168B, FAM193A, FAM199X, FAM217B, FAM222A, FAM229A, FAM53C, FAM81A, FANCB, FANCL, FANCM, FAR1, FARP2, FASTKD5, FAU, FAXC, FBXL3, FBXO10, FBXO21, FBXO28, FBXO33, FBXO34, FBXO36, FBXO9, FBXW2, FCHSD2, FERMT2, FGD6, FGF2, FGFBP1, FHL2, FIGNL1, FIS1, FJX1, FKBP8, FKRP, FLOT1, FLRT2, FLRT3, FMNL1, FNBP1, FNTA, FOS, FOXC1, FOXJ3, FOXP4, FOXQ1, FOXRED2, FRAT1, FRAT2, FRMD6, FRS2, FST, FTO, FTSJ3, FZD4, FZD7, G3BP1, GAB1, GABPA, GABPB1, GABPB2, GADD45A, GADD45B, GALNT1, GATA3, GATAD2B, GBP1, GCH1, GCLC, GCLM, GCNT4, GCSAM, GDF15, GET3, GFOD1, GGA2, GINS3, GIT2, GJC1, GJC2, GLRB, GLRX2, GLS, GLUL, GMEB1, GNA13, GNAQ, GNAS, GNL1, GNPDA2, GNPTG, GNS, GOLPH3, GOLPH3L, GOLT1B, GP1BA, GPAT4, GPATCH2L, GPATCH8, GPCPD1, GPER1, GPR107, GPR180, GPR87, GPRASP3, GPRIN1, GPX3, GPX4, GRAMD1A, GRAMD2B, GRB7, GRHL3, GSS, GTF2A1, GTF2B, GTF2F2, GTF2H2C, GTF3C3, GTF3C4, GXYLT1, GZF1, H1-10, H2AC6, H2AX, H2BC21, H3-3B, H6PD, HACD2, HADH, HADHA, HAGHL, HAS3, HBP1, HBS1L, HCFC1R1, HDDC3, HDLBP, HEATR3, HELZ2, HERC3, HERPUD1, HES6, HEXIM1, HIBADH, HIF1A, HIF1AN, HINFP, HIPK1, HIPK3, HIRA, HIVEP1, HIVEP2, HMCES, HMG20A, HMGXB3, HNRNPC, HOOK3, HOXA3, HOXA5, HOXC8, HPCAL1, HPS4, HPS5, HS3ST1, HSPA14, HSPA1A, HSPA1B, HSPA2, HSPA8, HTRA1, HYKK, HYLS1, IBA57, ICA1, ICE1, ICOSLG, ID2, ID3, IER2, IER5L, IFFO2, IFIT3, IFNAR1, IFNGR2, IFT140, IFT43, IFT54, IGIP, IGSF9B, IKZF2, IL15, IL17RA, IL1A, IL1RAP, IL20RB, IL27RA, IL6ST, ING1, ING4, INHBA, INIP, INO80C, INO80D, INTS15, INTS2, INTS6, INTS7, IP6K1, IPO5, IPO9, IQCJ-SCHIP1, IQSEC1, IRAG1, IRF1, IRF2, IRF2BP2, IRS1, IRS2, IRX1, IRX3, IRX5, ISCA1, ITGA2, ITGA5, ITGA7, ITGB1, ITPK1, ITPKB, ITPRID2, ITSN1, IVNS1ABP, JADE2, JAG1, JCAD, JDP2, JMJD6, JMY, JPH1, JPT2, JUND, KANSL1, KANSL3, KARS1, KAT2A, KAT6A, KAT6B, KATNAL1, KAZN, KBTBD2, KCMF1, KCNB1, KCNJ14, KCNJ15, KCTD1, KCTD18, KCTD2, KCTD20, KCTD9, KDM3A, KDM3B, KDM4A, KDM5A, KDM5B, KDM6A, KHDC4, KHDRBS1, KHNYN, KIAA0232, KIAA1191, KIAA1217, KIAA1958, KIDINS220, KIF1B, KIF20A, KIF20B, KIF24, KIF2A, KIFBP, KLF11, KLF9, KLHDC10, KLHL17, KLHL42, KLHL7, KNL1, KNSTRN, KPNA4, KPNB1, KRAS, KRCC1, KRT16, KRT8, KSR1, KYNU, LAMC1, LARP4, LCLAT1, LCMT1, LDOC1, LETM2, LGALS8, LGALSL, LHFPL2, LIMK2, LIMS1, LIN54, LIN9, LIPE, LMAN2, LMAN2L, LMNB1, LMTK2, LMTK3, LMX1B, LONP1, LONRF1, LOX, LRCH1, LRCH3, LRIG1, LRIG3, LRP5, LRRC1, LRRC57, LTA4H, LTAP1, LTN1, LUC7L3, LYN, LYSMD3, LYST, MACO1, MADD, MAFB, MAGI3, MAL2, MALT1, MAML1, MAML2, MAN1B1, MAP2K4, MAP2K6, MAP3K1, MAP3K11, MAP3K2, MAP3K20, MAP3K3, MAP3K5, MAP3K9, MAPK8, MARCKS, MARF1, MARK1, MARK3, MAST3, MATCAP2, MAVS, MCC, MCL1, MCM9, MCMBP, MDH2, ME2, MECP2, MED10, MED13, MED14, MED23, MED31, MED6, MEGF9, MEIS2, MEPCE, MET, METTL26, METTL27, METTL3, MFAP1, MFAP3, MFAP3L, MFHAS1, MFN1, MFSD2A, MGAT4A, MGST1, MGST3, MICAL2, MICALL2, MICB, MICOS13, MID1IP1, MIEF1, MIGA1, MINDY3, MIOS, MIS18BP1, MKKS, MKLN1, MKNK2, MLLT6, MLST8, MMAA, MME, MMS22L, MN1, MNAT1, MNX1, MOAP1, MOB3C, MOK, MON1B, MORC2, MORF4L2, MPI, MPP3, MPST, MPZL3, MRE11, MRPL21, MRPL23, MRPL33, MRPL34, MRPL43, MRPL49, MRPS27, MRTFB, MSANTD2, MSH2, MSH6, MSLN, MSN, MST1, MSTO1, MT1E, MTA1, MTCL1, MTCL2, MTF1, MTMR11, MTMR2, MTMR3, MTRF1, MTX1, MUS81, MXD1, MXD4, MYB, MYBL1, MYL12A, MYL6, MYO1B, MYO5C, MYO6, NAA40, NAALAD2, NACA, NAF1, NAMPT, NANOS1, NAPEPLD, NASP, NAT9, NCAPD3, NCBP3, NCDN, NCEH1, NCK1, NCKAP5L, NCOA1, NCOA2, NCOA5, NCOA6, NCOA7, NCSTN, NDUFA3, NDUFC2, NDUFS7, NDUFV1, NECTIN3, NEDD4L, NEIL3, NEK7, NEMP1, NET1, NEU3, NFATC1, NFATC3, NFE2L2, NFKB1, NFKBIA, NFX1, NHSL1, NIN, NIPA1, NIPAL1, NKX2-5, NME3, NMRAL1, NNT, NOA1, NOAZFP, NOL11, NOL4L, NOXA1, NPAT, NPC2, NPLOC4, NPR3, NPRL3, NR2C2, NR6A1, NRBF2, NRBP1, NRDE2, NRP1, NRP2, NSD1, NSF, NSMCE1, NSUN4, NT5C, NT5C2, NT5DC3, NTHL1, NTPCR, NUDT2, NUDT4, NUFIP2, NUMB, NUMBL, NUP153, NUP214, NUP50, NUP54, NUP98, NXF1, ODF2L, OGA, OGT, OPA3, ORMDL3, OS9, OSBP2, OSBPL10, OSBPL11, OSBPL2, OSBPL6, OSER1, OSGIN1, OSR1, OTUD1, OTUD4, OTUD5, OXCT1, OXTR, P2RY11, P3H1, PAFAH1B1, PAK6, PALLD, PALMD, PALS1, PAPPA, PARD3, PARP14, PARP16, PARP6, PAWR, PAX9, PBDC1, PBRM1, PCDH18, PCDH7, PCED1A, PCF11, PCIF1, PCLAF, PCNA, PDCD4, PDCL, PDE4B, PDE7A, PDE8B, PDGFC, PDLIM1, PDLIM5, PDP2, PDPK1, PDS5B, PDZD2, PEAK1, PEBP1, PEX10, PFKM, PGAP4, PGBD2, PGGHG, PHACTR4, PHF20L1, PHIP, PHKB, PHLDA3, PHLDB2, PHLPP2, PI4KB, PICALM, PIGM, PIGO, PIGV, PIGW, PIK3C3, PIK3IP1, PIK3R3, PIK3R4, PIM2, PIP4K2B, PITHD1, PITPNB, PITX1, PKN1, PKNOX1, PKP2, PKP4, PLA2G15, PLAC8, PLAGL1, PLAGL2, PLAT, PLCD3, PLCE1, PLD3, PLEKHA2, PLEKHA7, PLEKHG3, PLEKHM3, PLEKHO1, PLK2, PLOD2, PLPP3, PLXNA2, PLXNB1, PM20D2, PNLIPRP3, PNN, PNPLA8, PNRC1, PNRC2, POLD3, POLR2A, POLR2C, POLR2D, POLR2L, POLR3B, POLR3E, POU2F1, PPA1, PPARGC1A, PPFIA3, PPIF, PPIP5K2, PPM1A, PPM1D, PPP1R10, PPP1R13B, PPP1R14C, PPP1R15B, PPP1R18, PPP1R3B, PPP2R3A, PPP3CA, PPP3R1, PPP4R2, PPP4R3B, PPP6R3, PPTC7, PRAG1, PRELID3B, PRICKLE1, PRICKLE3, PRKAB2, PRKACB, PRKAG2, PRKCSH, PRKG2, PRKRIP1, PROSER2, PRR16, PRR19, PRR5, PRR5L, PRRG4, PRSS23, PRX, PRXL2B, PSD4, PSEN1, PSMB4, PSMB7, PSMD11, PSMD12, PSMD4, PSME1, PTBP1, PTBP3, PTCD2, PTCH1, PTDSS1, PTER, PTGER4, PTHLH, PTP4A2, PTX3, PUM1, PUM2, PUM3, PURA, PUS1, PWWP2A, PXDC1, PXDN, PXN, PYCR2, PYGO2, QRICH2, QSER1, QSOX2, QTRT1, R3HCC1L, R3HDM2, RAB11B, RAB11FIP3, RAB11FIP4, RAB14, RAB22A, RAB27B, RAB32, RAB3D, RAB3GAP1, RAB3IP, RAB40B, RAB7B, RAB9A, RAB9B, RABGAP1, RABGGTA, RABIF, RACK1, RAD1, RAD23A, RAD23B, RAE1, RAI1, RAP1GDS1, RAPGEF5, RAPGEF6, RAPGEFL1, RASSF5, RASSF7, RBBP5, RBBP6, RBCK1, RBFA, RBL1, RBM14, RBM15, RBM18, RBM22, RBM33, RBM38, RBM4B, RBM8A, RBMS2, RBMXL1, RC3H1, RC3H2, RCAN3, RCC1, RDH13, REEP4, REST, RETREG3, REXO4, RFC1, RFWD3, RFX2, RFX7, RFXANK, RFXAP, RGCC, RGS14, RGS16, RGS3, RHBDD3, RHOA, RIC8B, RIF1, RILPL2, RIMKLB, RIN2, RIOX2, RIPK1, RIT1, RMDN2, RMI1, RMND1, RMND5A, RND3, RNF111, RNF114, RNF125, RNF141, RNF216, RNF227, RNF41, RNF44, RNF6, ROBO3, ROCK2, RPAP2, RPGR, RPL10A, RPL11, RPL12, RPL13, RPL13A, RPL14, RPL18, RPL18A, RPL19, RPL21, RPL24, RPL27, RPL27A, RPL28, RPL29, RPL3, RPL30, RPL31, RPL32, RPL35, RPL35A, RPL36, RPL37, RPL37A, RPL38, RPL4, RPL41, RPL6, RPL7, RPL7A, RPL8, RPL9, RPLP0, RPLP1, RPLP2, RPS11, RPS13, RPS14, RPS15, RPS16, RPS18, RPS19, RPS2, RPS20, RPS25, RPS27, RPS27A, RPS28, RPS3, RPS4X, RPS5, RPS6, RPS6KA3, RPS6KL1, RPS7, RPS8, RPS9, RPUSD3, RREB1, RSBN1, RSBN1L, RSF1, RSRP1, RTCB, RTL10, RTL8C, RTRAF, RUFY3, RUSC2, RUSF1, RXRB, S100A3, S100PBP, S1PR3, SACK1D, SACS, SAFB, SAFB2, SAP30, SAP30L, SAPCD2, SAR1A, SAR1B, SATB2, SAV1, SBNO1, SCAF11, SCLT1, SCYL2, SDHB, SDR42E1, SEC23IP, SEC24A, SELENOM, SEMA3A, SEMA3C, SEMA4D, SENP2, SENP3, SEPHS2, SERPINB8, SERTAD1, SERTAD2, SESN2, SESN3, SESTD1, SF3B6, SFMBT1, SFXN1, SFXN5, SGK1, SGK3, SGMS1, SGMS2, SGO2, SGPP1, SGSH, SH2B1, SH2B2, SH2D4A, SH3GLB1, SHLD3, SHQ1, SHROOM3, SIK2, SIN3A, SINHCAF, SIPA1L2, SIRAL1, SIRT1, SIX2, SKA3, SKI, SKIC2, SKP2, SLBP, SLC12A6, SLC22A23, SLC24A1, SLC25A11, SLC25A12, SLC25A17, SLC25A20, SLC25A42, SLC25A44, SLC25A46, SLC29A2, SLC2A1, SLC2A3, SLC30A1, SLC30A4, SLC30A7, SLC39A7, SLC41A2, SLC43A2, SLC45A3, SLC45A4, SLC4A7, SLC5A3, SLC66A1, SLC67A2, SLC9A2, SLC9A6, SLC9B2, SLF2, SLFN12, SLFN13, SLK, SLTM, SMAD3, SMAD4, SMAD5, SMC5, SMG6, SMG7, SMYD3, SNAPC2, SNAPC3, SND1, SNIP1, SNRK, SNRNP27, SNRNP48, SNRPD2, SNTB2, SNX30, SNX4, SNX7, SOCS1, SOCS4, SON, SOS1, SP1, SPAG1, SPAG5, SPAG7, SPAST, SPATA13, SPATA2L, SPECC1L, SPEG, SPG11, SPG21, SPIDR, SPIN1, SPOP, SPPL2A, SPRED1, SPRED2, SPRING1, SPRY1, SPRY2, SPTAN1, SPTLC2, SPTLC3, SQOR, SREK1IP1, SRF, SRFBP1, SRGAP1, SRGAP2, SRP72, SRRT, SRSF6, SRSF7, SRXN1, SSH2, SSR4, SSX2IP, ST3GAL1, ST3GAL2, ST6GALNAC4, ST6GALNAC5, STAM2, STAMBP, STAP2, STARD4, STARD7, STC1, STIM2, STK16, STK17A, STK35, STK38, STOML1, STOX2, STRN, STX3, STX5, STX6, STXBP2, STXBP3, STXBP4, SUCLG2, SUFU, SUMO2, SUPT5H, SUPT6H, SUPV3L1, SVIL, SYNJ1, SYNRG, SYS1, SYT12, SYVN1, TACC3, TADA3, TAF3, TAF4B, TAF5, TAF8, TALDO1, TANK, TAOK1, TASOR2, TATDN3, TBC1D2, TBC1D24, TBC1D2B, TBC1D4, TBC1D8, TBCA, TBCEL, TBCK, TBL1XR1, TBL2, TBPL1, TBX3, TCAF1, TCEAL4, TCEANC2, TCF25, TCHP, TDP2, TDRD6, TEAD1, TENT4B, TENT5B, TES, TET2, TET3, TEX10, TEX261, TFAM, TFB2M, TFCP2, TFDP2, TFPI, TGFB2, TGFBR1, TGFBR2, TGIF1, TGM1, TGS1, THAP10, THAP2, THBD, THBS1, THOC5, THOC6, THRAP3, THTPA, THUMPD1, TIMCC, TIMM23B, TIMP2, TINF2, TIPARP, TLCD4, TLR6, TM4SF1, TMC7, TMCO6, TMED10, TMED4, TMEM131L, TMEM14C, TMEM150A, TMEM158, TMEM167A, TMEM168, TMEM219, TMEM230, TMEM231, TMEM242, TMEM243, TMEM260, TMEM263, TMEM38A, TMEM43, TMEM80, TMEM81, TMEM87B, TMF1, TMSB15B, TNC, TNFAIP1, TNFAIP3, TNFRSF10B, TNFRSF10D, TNFRSF21, TNFSF15, TNFSF9, TNIK, TNIP1, TNIP2, TNK1, TNPO1, TNPO3, TNRC6A, TNRC6B, TNRC6C, TOB2, TOP2A, TOP3A, TOPBP1, TOPORS, TOR1AIP2, TOR1B, TP53INP1, TP63, TPM1, TPRG1, TRA2A, TRAF3, TRAF5, TRAF7, TRAK1, TRAK2, TRAM2, TRAPPC2, TRAPPC9, TRIB1, TRIB2, TRIM16, TRIM27, TRIM38, TRIM4, TRIM62, TRIM68, TRIP12, TRMT10B, TRMT11, TSG101, TSPAN4, TSSK6, TTC22, TTF2, TUBGCP2, TUBGCP5, TUFT1, TWIST1, TWIST2, TWNK, TXLNA, TXLNG, TXNIP, TYW3, UBA52, UBE2G1, UBE2H, UBE2V2, UBIAD1, UBL4A, UBN1, UBN2, UBOX5, UBP1, UBQLN1, UBR2, UBXN7, UCKL1, UFC1, UFM1, ULBP3, UMPS, UNC119, UNC119B, UPF1, UPF2, UPF3B, UQCRC1, UQCRC2, UQCRFS1, UQCRH, URGCP, USF3, USP1, USP10, USP12, USP14, USP22, USP25, USP32, USP37, USP4, UVRAG, VANGL1, VAPB, VARS2, VASH1, VAV2, VAV3, VDAC2, VDR, VEGFC, VGLL3, VIPAS39, VMP1, VPS11, VPS16, VPS28, VPS33A, VPS51, VPS52, VPS54, VSIG10, WAPL, WARS2, WASHC4, WASL, WBP2, WDCP, WDFY1, WDR1, WDR20, WDR24, WDR33, WDR37, WDR45B, WDR48, WDR6, WDR62, WDR81, WDR82, WHAMM, WIPF2, WNT7A, XPNPEP1, XPO1, XRCC2, XRRA1, YAE1, YEATS2, YIPF3, YIPF6, YTHDF1, YTHDF2, YTHDF3, YY1, ZBED8, ZBED8L, ZBTB1, ZBTB33, ZBTB44, ZBTB45, ZBTB46, ZBTB8A, ZC3H12C, ZC3H14, ZC3H4, ZC3H8, ZC3HAV1, ZC3HAV1L, ZCCHC24, ZDHHC21, ZDHHC23, ZDHHC7, ZEB2, ZFAT, ZFC3H1, ZFHX2, ZFP14, ZFP36L1, ZFP64, ZFP69B, ZFR, ZFTA, ZFX, ZFYVE27, ZHX1, ZHX3, ZMYM1, ZMYM2, ZMYM4, ZNF106, ZNF148, ZNF160, ZNF18, ZNF207, ZNF212, ZNF24, ZNF281, ZNF302, ZNF32, ZNF324B, ZNF346, ZNF367, ZNF37A, ZNF397, ZNF441, ZNF449, ZNF544, ZNF561, ZNF574, ZNF579, ZNF589, ZNF609, ZNF618, ZNF624, ZNF638, ZNF644, ZNF687, ZNF70, ZNF706, ZNF707, ZNF718, ZNF721, ZNF74, ZNF740, ZNF800, ZNF81, ZNF865, ZNF888, ZNFX1, ZNHIT1, ZRANB2, ZSWIM5, ZWILCH, ZYG11B
